Source: Rummagene, which extracts columns of genes from supplementary tables. Genes are given as human symbols even where the study used another organism, and not in the table's order.

Genes (89): PRCP GPC3 PROM1 POSTN SLC30A10 PTPRZ1 SDC4 PDGFRB FAP ENG SDC2 CSPG4 SPOCK2 COL1A1 LTBP4 SLC20A2 SLC7A5 ITGA7 PLVAP PRSS23 AQP4 SPOCK1 TJP1 NRXN1 JAM2 BCAN DNASE1L3 SELE NR2F2 TLN2 SRGN EYS LAMA5 GJA5 BMX GPC1 SEMA3G EGFLAM PECAM1 CD320 MFSD2A IGFBP3 NCAN CD74 TSHZ2 KCNMA1 PTGDS F11R GPC4 CSPG5 BNC2 CDH5 SOX9 TLN1 GFAP LAMA4 JAM3 VEGFC LAMA2 FBLN1 GRM8 ESM1 OCLN HEY1 SLC38A5 EFNB2 KDR TFRC SDC1 SPOCK3 CLDN5 VWF ANO2 VSIR CA2 COL4A2 GPC2 RAMP3 FN1 COL4A1 COL1A2 GPC6 SDC3 GPC5 FBLN5 SELP LGALS3 TNC S100B
Column: v1.xml-TABLE_1-Category; v2.xml-TABLE_1-Category

Paper: PMC13441649
